Paper: PMC5658338
Source: Rummagene, which extracts columns of genes from supplementary tables. Genes are given as human symbols even where the study used another organism, and not in the table's order.

Column: 41598_2017_Article_14336.nxml--Official_Gene_Symbol
Caption: We identified 64 differentially expressed proteins. Up-regulated and down-regulated proteins are reported in Table **1**  Differentially espressed proteins in Sox-6 overexpressing K562 cellsATP5BHSP90AB1HSPD1SAR1BEEF1DACTBHSPB1NPM1HSP90AA1MRI1TUBA1CTUBB3TUBBKLC4EIF4HGSSCCSCLIC1ERP29PHBCOPERPLP0GARSNDUFS1HSPA9HSPA8TCP1DSPOXCT1PHGDHWARSALDH9A1DLSTTIMM44MAP2K2HSPA14FKBP4CNDP2HSPA4UBA1AARSVCPCCT2HSPA5MCM7EZRMSNHSPA1AEEF1GHSP90B1CCT3IMPDH2NSFPDCD6IPSTIP1LMNAHMGCS1G6PDACTN4CAPRIN1HSPH1GANABLRPPRCHYOU1
Genes (63): HSPH1, HSPA1A, HSP90AB1, TIMM44, COPE, DLST, LRPPRC, NPM1, ERP29, EEF1D, CCS, RPLP0, UBA1, AARS1, TCP1, ACTB, STIP1, CCT3, CAPRIN1, PHGDH, HSPA14, IMPDH2, HSPA9, NDUFS1, HSPD1, CLIC1, HYOU1, HMGCS1, HSPA5, CCT2, MCM7, TUBA1C, MAP2K2, ALDH9A1, ACTN4, ATP5F1B, EZR, DSP, HSPB1, GSS, HSPA4, CNDP2, NSF, EEF1G, VCP, MSN, SAR1B, G6PD, EIF4H, FKBP4, KLC4, LMNA, TUBB3, HSP90AA1, HSP90B1, WARS1, PDCD6IP, MRI1, GANAB, TUBB, HSPA8, OXCT1, PHB1
